Paper: PMC9227014
Source: Rummagene, which extracts columns of genes from supplementary tables. Genes are given as human symbols even where the study used another organism, and not in the table's order.

Column: pharmaceuticals-15-00660.nxml--Biomarker
Caption: AUC 1.0 (Table 1) with a sensitivity of 100% and a specificity of 100% (**Table 2**)  Cut-off point in serum of TBI patientsCaspase-1ASCIL-18TNF-αIL-6IL-4IL-10IL-8IL-2IL-12IL-13
Genes (6): IL10, IL13, IL18, IL2, IL4, IL6
